Source: Rummagene, which extracts columns of genes from supplementary tables. Genes are given as human symbols even where the study used another organism, and not in the table's order.

Genes (11): UPF3A, CD8A, SMG7, UPF2, SMG5, SMG9, UPF3B, SMG1, SMG8, UPF1, SMG6
Column: mmc1.pdf-4-Gene; mmc2.pdf-46-Gene

Paper: PMC12765849
